Paper: PMC9993211
Gene lists read by software from the paper's tables and supplementary files (Rummagene). Names were converted to human gene symbols, whatever the organism studied; row order is not kept.

Column: PDIA-40-48904.nxml--Clinical_stage_of_CVI_according_to_CEAP
Caption: the group of patients consisting of 49 people aged **2**  Clinical stage of chronic venous insufficiency (CVI) in the studied group of patients according to CEAPFC2C3C4C5C6Total
Genes (5): C2, C3, C4A, C5, C6
